Paper: PMC8791596
Source: Rummagene, which extracts columns of genes from supplementary tables. Genes are given as human symbols even where the study used another organism, and not in the table's order.

Column: advancesADV2020003876-suppl2.xlsx-S2_All_Variants-A_list_of_all_identified_genes; advancesADV2020003876-suppl2.xlsx-S2_All_Variants-Unnamed_60
Caption: Click here for additional data file
Genes (261): ABHD4 ACSM2B ADAM10 ADD1 AFDN ALK ANK2 ANO2 AOX1 AQP2 ARHGAP30 ARNT2 ATOSA ATP5F1B BMP3 BPTF BTBD8 BTG1 C4orf36 CARMIL1 CASP2 CCDC39 CD6 CDC73 CDH11 CDON CEBPZ CELSR2 CENPE CEP192 CEP78 CER1 CHML CILP2 CIMAP3 CLDN18 CLDND1 CNTLN CNTNAP4 COL28A1 COL5A2 COL6A5 CORO2B CSMD2 CST9L CTPS1 DCTN4 DDB1 DDX5 DENND4A DIS3 DISP1 DMXL2 DNAH2 DNAH3 DNAH8 DOCK6 DPT DSG2 DST EFCAB6 EHD1 EIF3A ELAC2 ELAVL4 ENC1 ETV3 EXOC6 EYA4 F13A1 FAM47A FARP1 FBLN2 FIBCD1 FICD FIGNL1 FMN2 FRAS1 FRG1 FRMPD3 FSTL5 FUT3 GLUD2 GLYATL3 GPR25 GRAP2 GRIK2 GRIK3 GSG1L H1-2 HCAR2 HDHD2 HERPUD1 HOMER2 HTR1A IKZF3 ISG20L2 ITIH6 KCNA1 KDM1B KIAA0232 KIAA1549L KIF26B KIF5C KMT2A KRAS KRT3 KRTAP13-2 KRTAP6-3 LACC1 LAMA1 LAMA2 LAMB1 LOXHD1 LRRC3B LRRIQ3 LYST MAB21L2 MACF1 MACIR MAP3K6 MARF1 MAST1 MED26 MFN2 MGAT4C MOV10 MRPL45 MTO1 MUCL3 MVP MYC MYH11 MYOM1 NFATC2 NFKBIA NHSL2 NID2 NLGN4X NLRP2 NOD1 NR1H4 NRAS NUP98 OGT OPHN1 OPTN OR10Q1 OR11H6 OR1N1 OR2A14 OR4A16 OR4C13 OR5AS1 OR6C65 PABPC3 PCDH15 PCDHB1 PCM1 PDE4B PHKA2 PIK3C3 PKN2 PLA2G7 PLCE1 PLCXD3 PNISR PPARGC1A PRKCE PROC PSMC3IP PSMC6 PTCH2 PTPRG PTPRZ1 PWWP3B R3HDM1 RAB31 RAB40A RASGRP3 RBM15 RGS6 RGS7BP RHBDF2 RO60 ROS1 RRN3 SCN2A SDS SF3B1 SGSM1 SH3GL2 SIGLEC12 SIPA1L2 SIPA1L3 SLC22A16 SLC24A3 SLC34A1 SLC34A2 SLC5A7 SLCO1A2 SMLR1 SNED1 SORL1 SPINK13 SPINT4 SRPRB SSH1 SYNE1 SYT7 SYTL4 TBC1D15 TBP TEKTL1 TENM4 TFEC TIGAR TLX3 TMEM144 TNFRSF17 TNKS TPP2 TRAF3 TRAPPC8 TRIM3 TRPM5 TRPM7 TRPS1 TTN TUBA4A TUBGCP3 UBE2H UBR2 UBR3 UFL1 UGT2B11 UNC13A UNC13C UNC5CL USP15 USP42 VIM VTA1 VWA7 WDR90 WNK3 ZBED5 ZFHX4 ZFP30 ZMYND8 ZNF236 ZNF280A ZNF350 ZNF367 ZNF407 ZNF493 ZNF585B ZNF708 ZNF804A ZSCAN12 ZSCAN22

Column: advancesADV2020003876-suppl2.xlsx-S2_All_Variants-Unnamed_47
Caption: Click here for additional data file
Genes (259): ABHD4 ACSM2B ADAM10 ADD1 AFDN ALK ANK2 ANO2 AOX1 AQP2 ARHGAP30 ARNT2 ATOSA ATP5F1B BMP3 BPTF BTG1 C4orf36 CARMIL1 CASP2 CD6 CDC73 CDH11 CDON CEBPZ CELSR2 CENPE CEP192 CEP78 CER1 CHML CILP2 CIMAP3 CLDN18 CLDND1 CNTLN CNTNAP4 COL28A1 COL5A2 COL6A5 CORO2B CROCC2 CSMD2 CST9L CTPS1 DCTN4 DDB1 DDX5 DENND4A DIS3 DISP1 DMXL2 DNAH2 DNAH3 DNAH8 DOCK6 DPT DSG2 DST EFCAB6 EHD1 EIF3A ELAC2 ELAVL4 ENC1 ETV3 EXOC6 EYA4 F13A1 FAM47A FARP1 FBLN2 FIBCD1 FICD FIGNL1 FMN2 FRAS1 FRG1 FRMPD3 FSTL5 FUT3 GLUD2 GLYATL3 GPR25 GRAP2 GRIK2 GRIK3 GSG1L H1-2 HCAR2 HDHD2 HERPUD1 HOMER2 HTR1A IKZF3 ISG20L2 ITIH6 KCNA1 KDM1B KIAA0232 KIAA1549L KIF26B KIF5C KMT2A KRAS KRT3 KRTAP13-2 KRTAP6-3 LACC1 LAMA1 LAMA2 LAMB1 LOXHD1 LRRC3B LRRIQ3 LYST MAB21L2 MACF1 MACIR MAP3K6 MARF1 MAST1 MED26 MFN2 MGAT4C MOV10 MTO1 MUCL3 MVP MYC MYH11 MYOM1 NFATC2 NFKBIA NHSL2 NID2 NLGN4X NLRP2 NOD1 NR1H4 NRAS NUP98 OGT OPHN1 OPTN OR10Q1 OR11H6 OR1N1 OR2A14 OR4A16 OR4C13 OR5AS1 OR6C65 PABPC3 PCDH15 PCDHB1 PCM1 PDE4B PHKA2 PIK3C3 PKN2 PLA2G7 PLCE1 PLCXD3 PNISR PPARGC1A PRKCE PROC PSMC3IP PSMC6 PTCH2 PTPRG PTPRZ1 PWWP3B R3HDM1 RAB31 RAB40A RASGRP3 RBM15 RGS6 RGS7BP RHBDF2 RO60 ROS1 RRN3 SCN2A SDS SF3B1 SGSM1 SH3GL2 SIGLEC12 SIPA1L2 SIPA1L3 SLC22A16 SLC24A3 SLC34A1 SLC34A2 SLC5A7 SLCO1A2 SMLR1 SNED1 SORL1 SPINK13 SPINT4 SRPRB SSH1 SYNE1 SYT7 SYTL4 TBC1D15 TBP TEKTL1 TENM4 TFEC TIGAR TLX3 TMEM144 TNFRSF17 TNKS TPP2 TRAF3 TRAPPC8 TRIM3 TRPM5 TRPM7 TRPS1 TTN TUBA4A TUBGCP3 UBE2H UBR2 UBR3 UFL1 UGT2B11 UNC13A UNC13C UNC5CL USP15 USP42 VIM VTA1 VWA7 WDR90 WNK3 ZBED5 ZFHX4 ZFP30 ZMYND8 ZNF236 ZNF280A ZNF350 ZNF367 ZNF407 ZNF493 ZNF585B ZNF708 ZNF804A ZSCAN12 ZSCAN22

Column: advancesADV2020003876-suppl2.xlsx-S3_MM_associated_genes-Unnamed_4; advancesADV2020003876-suppl2.xlsx-S3_MM_associated_genes-Unnamed_51; advancesADV2020003876-suppl2.xlsx-S3_MM_associated_genes-Unnamed_64
Caption: Click here for additional data file
Genes (9): BTG1 DIS3 IKZF3 KRAS MYC NFKBIA NRAS SF3B1 TRAF3

Column: advancesADV2020003876-suppl2.xlsx-S6_MM_associated_pathways-Details_for_mutated_positions_in_genes_involved_in_pathways_previously_associated_with_multiple_myeloma
Caption: Click here for additional data file
Genes (13): DDB1 IKZF3 KRAS MAP3K6 MAPK1 MYC NFATC2 NFKBIA NRAS PSMC3IP PSMC6 RASGRP3 TRAF3

Column: advancesADV2020003876-suppl2.xlsx-S6_MM_associated_pathways-Unnamed_47; advancesADV2020003876-suppl2.xlsx-S6_MM_associated_pathways-Unnamed_60
Caption: Click here for additional data file
Genes (12): DDB1 IKZF3 KRAS MAP3K6 MYC NFATC2 NFKBIA NRAS PSMC3IP PSMC6 RASGRP3 TRAF3

Column: advancesADV2020003876-suppl2.xlsx-S9_DGIdb-Intersection_of_our_results_with_The_Drug-Gene_Interaction_Database; advancesADV2020003876-suppl2.xlsx-S9_DGIdb-Unnamed_1; advancesADV2020003876-suppl2.xlsx-S9_DGIdb-Unnamed_3
Caption: Click here for additional data file
Genes (54): ADAM10 ALK AOX1 ATP5F1B CASP2 CD6 CENPE CLDN18 COL28A1 COL5A2 COL6A5 CTPS1 DDB1 F13A1 GLUD2 GRIK2 GRIK3 HCAR2 HTR1A KCNA1 KMT2A KRAS LAMA1 LAMA2 LAMB1 MYC NFKBIA NOD1 NR1H4 NRAS PDE4B PIK3C3 PKN2 PLA2G7 PRKCE PROC PSMC3IP PSMC6 PTPRZ1 ROS1 SCN2A SDS SF3B1 SLC22A16 SLC34A2 SLC5A7 SLCO1A2 SYTL4 TBP TPP2 TRPM5 TRPM7 TUBA4A VIM

Column: advancesADV2020003876-suppl2.xlsx-S10_Drugability-Intersection_of_mutated_genes_with_records_in_OncoKB_database_OncoKB_records_are_in_the_end_of_rows
Caption: Click here for additional data file
Genes (8): ALK DDB1 KRAS MYC NFKBIA NRAS ROS1 SF3B1

Column: advancesADV2020003876-suppl2.xlsx-S10_Drugability-Unnamed_69
Caption: Click here for additional data file
Genes (6): DDB1 KRAS MYC NFKBIA NRAS SF3B1

Column: advancesADV2020003876-suppl2.xlsx-S11_Drugable_Genes-Genes_with_known_drug_associations_and_evidence_of_expression_selected_for_further_preclinical_investigation; advancesADV2020003876-suppl2.xlsx-S11_Drugable_Genes-Unnamed_47; advancesADV2020003876-suppl2.xlsx-S11_Drugable_Genes-Unnamed_60
Caption: Click here for additional data file
Genes (8): DDB1 IKZF3 KRAS MYC NFKBIA NRAS PSMC6 SF3B1
